Paper: PMC6005816
Gene lists read by software from the paper's tables and supplementary files (Rummagene). Names were converted to human gene symbols, whatever the organism studied; row order is not kept.

Column: mmc1.xlsx-All_baits-Unnamed_0
Caption: Supplementary data
Genes (595): AARS1 ABCE1 ABLIM1 ABR ACOT1 ADAR ADD2 ADSL AFG2A AFG2B AFG3L2 AGTPBP1 AHR AIP AKAP11 ALDH9A1 ALG13 ALMS1 ANAPC1 ANAPC4 ANK3 ANKLE2 ANKRD26 ANKRD28 ANKRD52 ANKS1A AP1B1 AP2B1 AP2S1 AP3S1 APBB1 APC ARF5 ARFGAP1 ARFGAP2 ARFGEF3 ARHGAP21 ARHGAP32 ARHGAP35 ARHGEF10 ARHGEF12 ARHGEF2 ASCC3 ASNS ATAD2 ATG2B ATG4C ATP5F1B BAG2 BBS7 BCAS3 BCL11A BCR BEND3 BIRC6 BLM BLTP3B BLVRA BOP1 BRAP BRCA1 BRCA2 BUB1B C1orf198 C5orf22 CABLES1 CACYBP CAD CAMSAP1 CAMSAP2 CAMSAP3 CAPZA1 CARMIL1 CASKIN2 CBL CBS CCDC138 CCDC18 CCDC186 CCDC22 CCDC85C CCDC88A CCP110 CCSER2 CCT2 CCT3 CCT8 CDC23 CDC37 CDC42BPA CDC42BPB CDK1 CDK5RAP2 CDKAL1 CENPI CEP128 CEP131 CEP152 CEP170B CEP192 CEP350 CEP43 CEP44 CEP55 CEP63 CEP78 CEP83 CEP89 CEP97 CHMP5 CKAP2 CKB CLTC CLUH CNOT1 CNOT11 CNOT12 CNTROB COBLL1 COPA CPNE8 CRK CRYBG3 CSPP1 CSTF2 CSTF2T CTNND1 CUEDC2 CUL7 CYLD DDB1 DDHD2 DDRGK1 DDX11 DDX20 DDX39A DDX3X DENND4A DENND4C DGKH DHPS DHX36 DHX57 DIAPH3 DIP2A DLG5 DNAAF2 DNAJA1 DNAJA2 DNAJC7 DNM2 DNMBP DOCK7 DOT1L DRG1 DST DVL1 DYNLL1 EDC3 EDRF1 EFR3B EGLN1 EHBP1 EIF2S3 EIF3B EIF3D EIF3E EIF3L EIF4ENIF1 EIF4G2 ELOB ELP1 ELP3 ELP4 ELP6 EMD ENAH ENTR1 EPB41L5 EPPK1 EPS15 ERC1 ERCC6L ETFA ETFB EXOC4 EXOC6 EXOC8 FAM135A FAM193A FARP1 FBL FBXO30 FGD1 FKBP4 FKBP5 FKBP8 FKBPL FLII FNDC3A FOXO3 FUBP3 G3BP2 GAB1 GBF1 GDI2 GEN1 GGA2 GGA3 GIT1 GIT2 GLE1 GLMN GMPS GNAI3 GOLGA3 GOLGA5 GPHN GPN1 GRIP1 GRIPAP1 GTF2A1 GTF3C5 GTPBP1 H3C13 HACD3 HAUS1 HAUS4 HAUS6 HAUS8 HBS1L HDAC2 HDAC5 HECTD1 HELLS HGS HINT1 HM13 HMMR HNRNPA0 HOOK2 HSP90AB1 HSPA1B HSPA1L HSPA4L HSPA8 IARS2 IBTK ICE2 IFT57 IFT74 INPPL1 IPO5 IQCB1 IRS4 ITPRID2 JMY JPH1 KANK2 KARS1 KIAA0753 KIAA1671 KIDINS220 KIF14 KIF16B KIF1B KIF1C KIF3A KIF7 KIFBP KLC2 KPNA2 KRT19 KRT8 L3MBTL2 LARP1B LARS1 LDHA LDHB LENG8 LIMCH1 LIMD1 LLGL1 LMO7 LPP LRCH1 LRCH2 LRRC59 LSG1 LSM14A LZTS2 MACO1 MAD2L2 MAGED2 MAP4K4 MARF1 MARK1 MCM7 ME2 MIA3 MON2 MPDZ MPHOSPH9 MPRIP MSH2 MTCL1 MTCL2 MTR MYBL2 MYL6 MYO5C MYO9A N4BP1 N4BP2 NAA30 NAA35 NAMPT NAP1L4 NBAS NCKAP5L NCOA7 NDC80 NEBL NEK1 NELFCD NF2 NIN NKRF NME3 NOS1AP NOTCH2 NPEPPS NRBF2 NUDC NUDCD3 NUDT19 NUP107 NUP133 NUP155 NUP160 NUP42 NUP58 NUP88 NUP98 OBSL1 OFD1 OSBPL9 PACSIN2 PAK4 PALS1 PARD3 PASK PATJ PATL1 PCBP1 PCM1 PDLIM3 PDLIM7 PDZD8 PEX1 PEX5 PFAS PFKL PFKM PFKP PGAM5 PHGDH PHKA1 PHLDB2 PI4KA PIBF1 PIH1D1 PIK3C2A PIK3C3 PIK3R4 PIKFYVE PKN2 PLEKHA5 PLEKHA7 PLEKHG1 PLS1 POC5 POLD1 POLE POLR2A POLR2B POLR3A PPCS PPFIA1 PPFIBP1 PPID PPP1R13B PPP1R9B PPP2R3A PPP3CA PPP6R1 PPP6R3 PRKAR2A PRKDC PRPF8 PRPSAP2 PRRC2B PSD3 PSMC1 PSMC2 PSMC3 PSMC4 PSMC5 PSMD11 PSMD12 PSMD2 PSMD3 PSMD6 PTPN13 PTPN14 PTPN23 PUM1 PXN R3HCC1L RAB21 RABEP1 RABGAP1 RABL6 RALGAPA1 RASAL2 RASSF5 RASSF8 RBBP7 RBM11 RBM27 RBSN RC3H2 RCOR1 RCOR3 RINT1 RMP64 ROCK1 RPAP3 RPF2 RPGRIP1L RPL3 RPS2 RPS23 RPS27 RPS3 RPS6 RREB1 RRM2 RSL1D1 RTN3 RUBCN RUFY3 RUVBL1 RUVBL2 SCAMP3 SCAPER SEC16A SEC22B SEC23IP SEC24B SEC24C SECISBP2 SETDB1 SF3B3 SH2B2 SH3GLB2 SHC1 SIPA1L1 SIPA1L2 SIPA1L3 SIRT2 SKA3 SKIC2 SLC12A2 SLC16A1 SLC39A7 SLC6A15 SLMAP SMC1A SMC4 SMCR8 SMG7 SMPD4 SNX29 SNX4 SNX5 SNX6 SNX7 SNX9 SPAG1 SPECC1 SPICE1 SRM SRP9 SRPK1 SRPRA SSX2IP ST13 STAM STAT2 STIP1 STK38 STRBP STRN STRN3 STUB1 STX5 STXBP4 SUGT1 SVIL SYNE2 SYNJ1 SYNJ2 SYNRG SZT2 TAB2 TACC1 TANC1 TARS2 TBC1D2B TBC1D31 TBC1D8 TBCE TBK1 TBKBP1 TCHP TDRD3 TECR TELO2 TEX2 TEX9 TFCP2 TFDP1 THOC7 THUMPD3 TJP1 TMCC3 TMF1 TNRC6B TOMM22 TP53 TP53BP2 TPP2 TRAFD1 TRIM56 TRIM9 TRIOBP TRIP11 TTC1 TTC21B TTC28 TTC4 TTI1 TTK TTLL5 TUBA1B TUBGCP2 TUBGCP3 UBP1 UCHL1 UNK UPF2 UPF3B URI1 USP47 USP9X UTRN UVRAG VANGL1 VEZT VIPAS39 VPS13A VPS16 VPS18 VPS51 VPS52 VPS53 VPS8 WASHC2C WDCP WDR62 WRN XIAP XRCC5 YARS1 YEATS4 ZC3H7A ZDBF2 ZEB2 ZFC3H1 ZFYVE16 ZMAT2 ZNF598 ZNF644 ZYX

Column: mmc1.xlsx-VPS33A_significant_baits-Unnamed_0
Caption: Supplementary data
Genes (151): ADD2 ADSL ALDH9A1 ALG13 AP3S1 APBB1 ARHGAP32 ATAD2 ATG4C BCAS3 BCL11A BCR BEND3 BIRC6 BOP1 CABLES1 CASKIN2 CCDC22 CDC42BPA CDK1 CDK5RAP2 CENPI CEP128 CEP131 CEP55 CEP63 CEP78 CEP89 CEP97 CNOT11 CUEDC2 CYLD DDHD2 DDX11 DHPS DNM2 DOT1L EFR3B EIF3B EIF3E ELP3 ELP4 ELP6 ERC1 EXOC6 FARP1 FBXO30 FKBP8 FLII GBF1 GDI2 GGA2 GGA3 GIT1 GIT2 GPHN HAUS8 HDAC2 HDAC5 HINT1 HMMR HOOK2 ICE2 INPPL1 KARS1 KIF16B KIF1C KIF3A KIF7 L3MBTL2 LIMD1 LMO7 LRCH2 LZTS2 MACO1 MSH2 MTCL2 MYBL2 N4BP1 NAA35 NCKAP5L NDC80 NIN NRBF2 NUDT19 NUP107 NUP133 NUP42 NUP88 PCBP1 PFKL PFKP PHKA1 PHLDB2 PIBF1 PIK3C3 PIKFYVE PKN2 PLEKHA7 POLE POLR3A PPCS PPFIA1 PRRC2B PSMC1 PTPN14 RBM11 RBSN RC3H2 RCOR1 RCOR3 RMP64 RPGRIP1L RREB1 SEC24C SH2B2 SH3GLB2 SHC1 SMC1A SNX5 SNX6 SPECC1 SRPK1 STAM STRBP TAB2 TBC1D2B TBC1D31 TBK1 TBKBP1 TCHP TELO2 THUMPD3 TMCC3 TOMM22 TRAFD1 TRIM56 TRIOBP TRIP11 TTC21B TUBGCP2 TUBGCP3 UPF3B VPS16 VPS18 VPS51 VPS52 VPS8 WASHC2C WDCP XRCC5

Column: mmc1.xlsx-VPS33B_significant_baits-Unnamed_0
Caption: Supplementary data
Genes (112): ABLIM1 AKAP11 ANK3 ARFGAP2 ARFGEF3 ARHGEF12 ARHGEF2 ATG4C BRAP C1orf198 CABLES1 CAMSAP1 CAMSAP2 CAMSAP3 CCDC138 CCDC18 CCDC186 CCDC22 CCDC88A CCSER2 CEP128 CEP131 CEP152 CEP170B CEP350 CEP44 CEP83 CHMP5 CKAP2 CNOT1 CSPP1 CTNND1 CUEDC2 CYLD DDX3X DHX36 DNMBP EDC3 EIF3L EIF4ENIF1 ELP4 ENTR1 GOLGA5 GRIPAP1 GTPBP1 H3C13 HACD3 HELLS HM13 IFT57 KIAA0753 KIF14 LMO7 LSG1 LZTS2 MAP4K4 MIA3 MPHOSPH9 MTCL2 N4BP1 NAA30 NAA35 NBAS NCKAP5L NCOA7 NIN NME3 OFD1 PCM1 PEX5 PHLDB2 PIBF1 PLEKHA5 PLEKHG1 PPFIA1 PPFIBP1 PPP1R13B PPP1R9B PSMD11 PSMD12 PSMD3 PSMD6 RAB21 RABEP1 RABL6 RASSF8 RBM27 RPF2 RPS6 SEC22B SIPA1L1 SLC6A15 SLMAP SMG7 SNX29 SPICE1 SSX2IP SYNE2 TBC1D31 TDRD3 TEX2 TEX9 TMF1 TTK TUBA1B UPF2 USP47 VIPAS39 VPS51 VPS53 ZC3H7A ZMAT2
